Paper: PMC3589487
Source: Rummagene, which extracts columns of genes from supplementary tables. Genes are given as human symbols even where the study used another organism, and not in the table's order.

Column: pone.0057892.s005.docx-0-Target
Caption: at the end of each PCR. Primer sequences for each gene are given in **Table S1**  Primers used for q RT-PCR. (DOCX)  Click here for additional data file
Genes (12): ANXA10, CCL2, CD44, FABP5, IL6, MMP3, PECAM1, PI16, PTPRC, TFPI2, VCAM1, VEGFA

Column: pone.0057892.s008.docx-0-Gene
Caption: networks and canonical pathways, were selected (quantitative data from array analysis are shown in **Table S4**)  Quantitative array data for the selected genes assessed by q RT-PCR. (DOCX)  Click here for additional data file
Genes (10): ANXA10, CCL2, FABP5, HOXA5, IL6, MMP3, PI16, PITPNC1, TBX15, VEGFA
